Paper: PMC6384317
Source: Rummagene, which extracts columns of genes from supplementary tables. Genes are given as human symbols even where the study used another organism, and not in the table's order.

Column: mmc1.xlsx-Supplemental_Table_1-Supplemental_Table_1_Differentially_Expressed_Genes_form_Microarray_Analysis_following_3HR_Treatment_with_BETi-211_in_MCC47_cells
Caption: Supplementary tables
Genes (859): AACS, ABAT, ABCA1, ABCA7, ABCC5, ABHD17C, ABITRAM, ABTB2, ACBD5, ACTR5, ADAT2, ADCK5, ADCYAP1, ADGRB3, ADNP, AFG2B, AGAP2, AHNAK2, AHR, AKAP8, AKAP8L, ALAD, ALKBH4, AMIGO2, ANGEL2, ANGPTL4, APC2, ARC, ARHGEF10L, ARHGEF3, ARID1A, ARID2, ARID5A, ARL4D, ARL6IP1, ARRDC4, ASMTL, ASXL1, ATF3, ATF7IP2, ATOH1, ATP1B2, ATP7B, ATP8B2, AURKA, AVPI1, B3GALT6, B3GNT2, B3GNT4, BAG5, BAIAP2, BAMBI, BANP, BASP1, BBC3, BBS5, BCL11A, BCL2L11, BCL6, BCORL1, BEND3, BEST3, BHLHE22, BICRAL, BLOC1S4, BMAL1, BMI1, BMP6, BORA, BORCS6, BRD2, BRIX1, BTG1, BTG3, BUD13, C3orf38, C7orf25, C9orf40, CACNA1B, CACNB2, CADM1, CAMTA1, CAPRIN2, CASD1, CASP3, CAVIN1, CBX4, CCDC174, CCDC59, CCDC85B, CCDC88A, CCNA2, CCS, CCSAP, CD59, CDC42EP2, CDC42EP4, CDC50B, CDC7, CDCA2, CDCA7, CDH1, CDKL5, CDKN1A, CDKN2B, CDR2L, CEBPA, CEBPB, CEBPD, CEMIP2, CENPQ, CEP20, CEP68, CEP85L, CFAP100, CHCHD7, CHD7, CHERP, CHRAC1, CHRNA10, CHST2, CHST8, CIPC, CIRBP, CITED4, CKAP2L, CLIP4, CNNM4, CNOT2, CNTNAP3, COA7, COIL, CPM, CREBBP, CRY2, CRYGS, CSRNP2, CSTF1, CTDSP1, CTH, CTSK, CTSL, CTSV, CXCL1, CXCR4, CYP2U1, CYREN, D2HGDH, DACT1, DACT3, DAGLA, DCLRE1A, DCLRE1B, DCP1B, DCUN1D3, DCXR, DDIT3, DDX20, DDX28, DDX47, DDX6, DENND10, DEPDC7, DEPP1, DET1, DEXI, DGAT1, DGCR2, DHRS2, DHX58, DIDO1, DLX2, DNAJB1, DNAJB12, DNAJC14, DNTTIP2, DOK1, DTL, DTWD1, DUSP14, DUSP16, DUSP8, DYNLL1, DYRK1A, DYRK3, E2F2, E2F3, E2F5, E2F8, EBP, EED, EFNB1, EFNB2, EFS, EGR1, EHD1, EID2, ELF2, ELF4, ELL2, ELOVL4, EML4, ENDOD1, EPC1, EPC2, EPHA4, EPHB3, EPN2, EPOR, EPPK1, ERGIC2, ERRFI1, ESRRG, EXOSC3, FAM107B, FAM110A, FAM117A, FAM13A, FAM221A, FAM222A, FAM50B, FAM53C, FANCF, FASTKD2, FASTKD5, FBXO28, FBXO33, FBXW7, FEN1, FGF18, FGFR1, FGFR3, FHIP2A, FHL2, FIGNL1, FJX1, FOXC1, FOXF2, FOXO1, FRAT2, FRMD5, FTL, FUCA1, FZD4, FZD9, GABPB2, GADD45A, GADD45B, GALNT10, GAR1, GAREM1, GCLM, GCNA, GCNT1, GDE1, GEMIN6, GFI1, GFOD1, GIGYF2, GIN1, GINS3, GLCCI1, GLCE, GLS, GMEB1, GMPPB, GNA13, GPANK1, GPBP1, GREM1, GSKIP, GTF2B, GTF3C4, GUCY1A1, GZF1, H2AC14, H2AC18, H2AC21, H2AC6, H2AC7, H2AC8, H2AJ, H2AX, H2BC11, H2BC12, H2BC15, H2BC21, H2BC5, H3-3B, H3C11, H3C15, H3C2, H3C3, H3C4, H3C8, HBEGF, HECW2, HERPUD1, HEXIM1, HEXIM2, HMOX1, HNRNPU, HOXD3, HS3ST2, HS3ST3A1, HS3ST3B1, HS6ST1, HSP90B1, HSPA1A, HSPA2, HSPA5, HTR7, ID2, IDI1, IER2, IER3, IER5, IER5L, IFIT5, IL10RA, INCENP, ING1, INPP1, INSM1, IQCC, IQCN, IRS2, IRX2, IRX5, ITIH4, JADE1, JAG1, JKAMP, JUN, JUNB, KANSL1, KBTBD2, KBTBD4, KBTBD7, KCNA4, KCNA5, KCNG1, KCNJ14, KCTD8, KDF1, KDM3A, KDSR, KEAP1, KIAA0753, KIDINS220, KIF19, KLF11, KLF5, KLF7, KLHL25, KLHL7, KLHL9, KRCC1, KRTAP17-1, LARP4, LEO1, LFNG, LGALSL, LGR4, LILRB3, LIMA1, LIN9, LMNB1, LMO2, LMO4, LOXL3, LRATD1, LRIG3, LRP12, LRRC38, LRRC39, LRRN3, LRTM2, LTV1, LUC7L2, LUZP1, LYSMD2, MAFB, MAFG, MAGI2, MAN1C1, MAN2A1, MANEA, MANEAL, MANSC1, MAP3K3, MARCKS, MCPH1, MED18, MED6, MED7, MET, METRNL, METTL18, METTL3, MEX3A, MFRP, MFSD2A, MGA, MICAL2, MICALL2, MIS18BP1, MISO1, MKNK2, MLLT10, MMS22L, MPV17L2, MRFAP1L1, MRPL15, MRPL44, MRPL46, MRPL50, MSL1, MT1E, MTERF4, MTHFR, MTPAP, MUC20, MUL1, MXD1, MYB, MYC, MYLIP, MZT2B, N4BP2L2, NABP1, NAIF1, NANOS1, NCOA3, NCOA6, NDRG1, NDST2, NEDD9, NEFM, NEU1, NEUROG2, NFE2L3, NFIL3, NFKBIE, NHERF1, NHSL3, NIF3L1, NKAPD1, NLRX1, NOCT, NPPC, NPTX1, NPTX2, NR3C1, NR4A1, NR4A3, NRBP1, NRN1L, NSMAF, NSUN3, NUAK1, NUDT4, NUP153, NUP160, NUP35, NUP62, NXF1, NXT1, OAT, OBI1, OCEL1, OGA, ORAI1, OSBPL6, OTUD4, OTULINL, OVOL2, P3H1, PABPC1L, PADI2, PAG1, PAIP1, PAIP2B, PALMD, PAQR6, PAQR9, PARP16, PBX4, PCDH17, PCDH19, PCDH8, PCGF1, PCSK5, PCYOX1, PDIK1L, PDPK1, PER1, PEX2, PGAP4, PHACTR4, PHAX, PHF23, PHLDA1, PHLDA2, PIERCE2, PIGC, PIGW, PIK3R1, PIM1, PIM2, PLEKHA5, PLK2, PLK3, PMAIP1, PMEPA1, PMM1, PNO1, PNPLA3, PNRC1, POGK, POLD3, POLE3, POLK, POLRMT, POR, POU3F2, POU4F3, PPAN, PPARD, PPDPFL, PPIL3, PPP1R10, PPP1R13B, PPP4R3B, PPRC1, PRDM10, PRDM13, PRDM2, PRMT2IP, PRMT6, PROK2, PRR15L, PTBP2, PTPRT, PUM1, PUM2, PWWP2B, PYGB, QSOX1, QTRT2, RAB11FIP1, RAB36, RAB43, RABGEF1, RAI1, RAPGEF2, RASAL1, RASD1, RASL11B, RBBP6, RBM12, RBM38, RBM39, RBM7, RCCD1, RCOR1, RDH10, RELL1, RELT, RETSAT, RFLNB, RFXAP, RGS16, RGS2, RHBDF2, RIBC2, RIC1, RIPK4, RIPOR2, RIPPLY2, RMI1, RND3, RNF122, RNF128, RNF145, RNF183, RNF19B, RRS1, RSRP1, RTL10, RTL6, RTN4R, RYBP, SALL2, SAT1, SATB1, SBNO1, SCAF8, SCHIP1, SCPEP1, SDR42E1, SELENBP1, SELENOH, SEMA4C, SENP1, SENP6, SEPHS2, SERTAD1, SERTAD2, SERTAD4, SESN2, SFRP1, SGK1, SHROOM3, SIAH1, SIRAL1, SIRT7, SKI, SLC10A3, SLC16A3, SLC22A15, SLC26A6, SLC27A1, SLC2A1, SLC2A8, SLC30A1, SLC31A2, SLC35D3, SLC35G2, SLC39A7, SLC5A3, SLC66A3, SLC6A13, SLC6A8, SLC71A1, SLC8B1, SLIT2, SLITRK4, SMAD1, SMARCAD1, SMIM29, SMPD3, SMPDL3A, SNAI1, SNAPC1, SNRNP35, SNX22, SNX9, SOCS1, SOX11, SOX2, SOX4, SP3, SPMIP6, SPNS2, SPRYD4, SPTAN1, SRGAP1, SRRM4, SRSF10, SRSF4, SRSF8, SSC4D, ST8SIA3, STK17A, STK38L, SULT1A2, SULT1A4, SURF6, TADA1, TAF11, TAF3, TAMALIN, TAOK3, TBC1D10A, TBK1, TBL1XR1, TBX15, TEFM, TEKT2, TENT4B, TENT5C, TESK2, TEX14, TFAP2B, TFRC, THAP1, THAP6, THEMIS2, THUMPD1, THUMPD2, TICAM1, TIFA, TIGD5, TIPARP, TLE1, TLE4, TLK2, TM2D2, TM7SF2, TMEFF2, TMEM11, TMEM121, TMEM138, TMEM167B, TMEM168, TMEM17, TMEM186, TMEM243, TMEM39A, TMEM68, TMEM74, TMEM80, TNFRSF12A, TNRC6B, TNRC6C, TOE1, TOMM40L, TOR3A, TOR4A, TPCN1, TPPP3, TPRN, TPST1, TPST2, TRA2A, TRAM1L1, TRIB3, TRIM13, TRIM32, TRIM36, TRIM4, TRIM62, TRMT11, TRMT13, TRPC1, TRUB1, TSEN2, TSGA10, TTC7A, TUBB3, TUBB4B, TUBB6, TUBB8, TUBD1, TUBGCP3, TUSC1, TVP23B, TXNIP, UBAP2, UBE2G1, UBQLN1, UBTD1, UBXN8, UGCG, ULK1, UMPS, UNC50, UNC5B, USF3, USP1, USP31, USP53, USPL1, UTP15, UTP25, VASN, VCL, VDR, VEZF1, VPS13A, VPS26A, VWA5A, VWCE, WAC, WAPL, WDR26, WDR47, WDR91, WFS1, WIPI1, XK, XYLT2, YEATS4, YTHDF2, ZBED1, ZBED5, ZBTB14, ZBTB2, ZBTB26, ZBTB38, ZBTB45, ZBTB8A, ZC3H11A, ZC3H12A, ZC3H4, ZC3HAV1L, ZCCHC14, ZCCHC17, ZCCHC2, ZCCHC3, ZCCHC4, ZCCHC9, ZDHHC11, ZDHHC23, ZEB2, ZFAND5, ZFHX4, ZFP36, ZFP36L1, ZFP37, ZFP62, ZFP64, ZFP69B, ZFP91, ZFX, ZMYND8, ZNF10, ZNF112, ZNF133, ZNF146, ZNF165, ZNF215, ZNF223, ZNF227, ZNF232, ZNF234, ZNF239, ZNF276, ZNF350, ZNF367, ZNF410, ZNF425, ZNF429, ZNF462, ZNF507, ZNF518A, ZNF562, ZNF573, ZNF583, ZNF613, ZNF629, ZNF639, ZNF649, ZNF689, ZNF697, ZNF7, ZNF71, ZNF710, ZNF746, ZNF750, ZNF764, ZNF783, ZNF84, ZSCAN20, ZSCAN26, ZSWIM6, ZYG11B, ZZZ3

Column: mmc1.xlsx-Supplemental_Table_2-Supplemental_Table_2_Differentially_Expressed_Genes_form_Microarray_Analysis_following_3HR_Treatment_with_BETd-246_in_MCC47_cells
Caption: Supplementary tables
Genes (1107): AASDHPPT, ABCA1, ABHD13, ABHD17C, ACTR5, ADAT2, ADCYAP1, ADM, ADNP, ADNP2, ADRA2B, AEBP2, AFG2B, AGAP2, AGFG2, AHCTF1, AHNAK, AHR, AIRIM, AKAP17A, AKAP8, ALG2, ALKBH2, ALKBH4, ALS2, AMD1, AMER1, AMIGO2, AMMECR1L, ANGEL2, ANKFY1, ANKHD1, ANKK1, ANKRD13C, ANKRD49, AP4B1, AP5M1, ARF6, ARHGEF18, ARID2, ARID3B, ARID4B, ARL4A, ARL8A, ARMC7, ARMC8, ARRDC2, ARRDC3, ASB1, ASB6, ASNSD1, ASPNAT, ASTE1, ASXL2, ATF2, ATF4, ATG101, ATMIN, ATOH1, ATXN7L2, AUNIP, AZI2, B4GALT3, B4GALT4, BACH1, BAG5, BAHD1, BANP, BARD1, BAZ1A, BBC3, BBS10, BBS5, BCDIN3D, BCL2L11, BCL7B, BCOR, BEND3, BHLHE22, BORA, BORCS6, BPTF, BRD1, BRF2, BRIX1, BTBD3, BTBD6, BTG2, BTG3, BUB3, BUD13, BYSL, C11orf24, C17orf58, C17orf67, C18orf21, C1orf162, C1orf174, C1orf52, C2CD4B, C3orf38, C6orf47, C8orf76, C9orf40, C9orf72, CAMKK1, CAPRIN2, CARD10, CASP3, CASP8, CASP8AP2, CCDC127, CCDC174, CCDC82, CCNA2, CCNE1, CCNJ, CD86, CDC25A, CDC50B, CDCA7, CDCA8, CDK7, CDKN1B, CDKN2AIP, CDKN2C, CDR2, CDR2L, CDV3, CEBPB, CEBPD, CEBPG, CEBPZ, CENPC, CENPQ, CFAP184, CGGBP1, CGRRF1, CHD1, CHML, CHRNA10, CHRNB2, CHST2, CHSY1, CIPC, CISH, CITED2, CLK1, CLK4, CLP1, CLPX, CNEP1R1, CNIH1, CNKSR3, CNNM4, CNOT4, COA6, COA7, COX4I1, CPAP, CPOX, CPSF4, CRAMP1, CREB3L2, CREBZF, CRKL, CRY2, CRYBG3, CSNK1D, CSTF1, CSTF2T, CTPS1, CWC25, CXCR4, CYCS, CYP2R1, CYP2U1, CYREN, CYTH1, DACT1, DBF4, DBR1, DCAF4, DCLRE1B, DCP1B, DCUN1D4, DDI2, DDIT4, DDX20, DDX28, DDX3X, DDX59, DEGS1, DEPDC7, DIDO1, DIPK2A, DLL1, DLX3, DNAAF2, DNAJB9, DNAJC2, DNTTIP2, DR1, DSEL, DTNBP1, DUSP1, DUSP18, DUSP2, DUSP8, DYRK2, E2F2, E2F3, E2F6, E2F7, E2F8, EDEM3, EDRF1, EEA1, EED, EFCAB14, EFNA1, EFNB1, EGR1, EID2, EID2B, EIF2AK3, EIF4ENIF1, EIF5, ELAVL3, ELF2, ELK4, ELL, EPC1, EPC2, EPM2AIP1, ERLIN1, ESCO1, ETAA1, ETS2, EXO1, EXO5, EXOC8, EXOSC3, F11R, F8A1, FADD, FAIM, FAM110A, FAM217B, FAM222A, FAM222B, FAM76B, FANCM, FASTKD2, FASTKD3, FASTKD5, FBRS, FBXL16, FBXL3, FBXL5, FBXO28, FBXO30, FBXO33, FBXO34, FBXO5, FEN1, FGF18, FGF9, FHIP2A, FIGNL1, FJX1, FLRT2, FLVCR1, FMN2, FNBP4, FNDC3B, FOXA1, FOXC1, FOXF2, FOXG1, FOXJ1, FOXQ1, FPGT, FRAT2, FRMD6, FUT1, FZD1, FZD4, FZD5, GABPB2, GADD45A, GADD45B, GADD45G, GALNT3, GARRE1, GATA6, GCC1, GCC2, GCLC, GCLM, GCNA, GEMIN4, GEMIN6, GEMIN7, GET4, GFI1, GFOD1, GFOD2, GIGYF2, GIN1, GINS3, GIT2, GLS, GMNN, GNA13, GNL3, GNL3L, GOLT1B, GOPC, GPANK1, GPATCH3, GPBP1, GREM1, GRPEL2, GSPT2, GTF3C4, GUCY1A1, GXYLT1, HARBI1, HAUS3, HAUS6, HES1, HEXIM1, HEXIM2, HEY2, HIC2, HILPDA, HNRNPR, HOMER1, HOOK1, HOXD1, HOXD3, HPDL, HPS6, HS3ST3A1, HS3ST3B1, HSPBAP1, HYLS1, ICMT, ID1, ID2, ID4, IER2, IER5, IFIT5, IFNGR1, IFRD1, IKBIP, IMP3, INF2, ING1, ING2, ING5, INKA2, INSM1, INTS15, INTS6, IPPK, IQCC, IQCN, IRF2BP2, IRS1, IRX2, IRX3, IRX5, ISL1, ITCH, ITPKC, ITPRID2, IVNS1ABP, JADE1, JAGN1, JMJD6, JRKL, KANSL1, KBTBD2, KBTBD4, KBTBD7, KCNA4, KCNA5, KCNC1, KCNJ2, KCTD6, KDM3A, KEAP1, KIAA1586, KIAA2013, KIF19, KIF1B, KIF23, KIN, KLF11, KLF3, KLF4, KLF5, KLF7, KLHL15, KLHL21, KLHL25, KLHL9, KMT2E, KPNA5, KTI12, LARP1B, LBR, LEMD3, LGALSL, LHX2, LHX6, LIN7B, LIN9, LINS1, LMNB1, LONRF1, LONRF2, LRATD2, LRIG2, LRIG3, LRP12, LRR1, LRRC14, LRRC2, LRRC38, LRRC75A, LRRC8A, LRTM2, LSM8, LTV1, LUC7L3, LYSET, LYSMD2, LZTS1, MACIR, MAD2L1BP, MAFB, MAFG, MAFK, MAGEF1, MAGI2, MANEA, MANEAL, MAP4K5, MAP6D1, MAPK14, MAPK7, MARF1, MAT2A, MAT2B, MAVS, MB21D2, MBD4, MBIP, MCL1, MED10, MED17, MED22, MED7, MED8, MED9, MEPCE, MESD, METRNL, METTL1, METTL18, METTL3, MEX3A, MEX3B, MEX3C, MEX3D, MFSD2A, MGA, MGAT2, MGME1, MIEF1, MIEF2, MIER1, MIS12, MIS18BP1, MOB4, MORC3, MPHOSPH10, MRFAP1L1, MRM2, MRPL16, MRPL44, MRPL50, MRPS12, MRPS2, MSANTD4, MSL1, MTERF1, MTERF3, MTERF4, MTF1, MTMR12, MTNAP1, MUL1, MXD1, MYB, MYCN, MYRFL, MZT2B, N4BP2L2, NAA30, NABP1, NAGPA, NALF2, NANOS1, NAPEPLD, NAPG, NBPF3, NCK1, NDUFAF4, NETO2, NEUROD2, NEUROG2, NFE2L1, NFE2L2, NFE2L3, NFIL3, NFKBIA, NFKBIE, NFYA, NHLH1, NIF3L1, NIFK, NMT1, NOAZFP, NOB1, NOC3L, NOP16, NPAT, NR2C2AP, NR2F2, NR3C1, NRIP1, NSMCE3, NT5C3A, NUP153, NUP35, NUP42, NUP50, NUP62, NXT1, ONECUT2, OR5T2, OSBPL11, OSR2, OSTM1, OTUD1, OTULINL, OVOL1, OXSM, PAFAH1B1, PAG1, PAIP1, PAK1IP1, PANX1, PAPOLG, PAQR3, PAQR9, PARD6B, PARP16, PARP2, PARS2, PBX4, PCDH8, PCGF3, PCNX4, PDCL, PDE4DIP, PDIK1L, PDZD7, PELO, PER2, PGAP4, PGRMC2, PHAX, PHF13, PHF23, PHF3, PHIP, PHLPP2, PHOSPHO2, PIF1, PIGC, PIGM, PIM1, PIM3, PITX2, PLAG1, PLAGL2, PLEKHA3, PLEKHF2, PLEKHG3, PLEKHM1, PLK2, PLK3, PMM2, PMP22, PNISR, PNRC1, POGK, POLD3, POLH, POLR1B, POLR1F, POLR1H, POM121, POMGNT2, POP7, POU3F2, POU4F2, PPAN, PPM1D, PPP1CC, PPP1R10, PPP1R18, PPP1R3C, PPP1R8, PPP2R5C, PPP4R3B, PPP6R1, PPRC1, PPWD1, PRDM13, PRDM2, PRDM4, PRELID3A, PRMT2IP, PRMT6, PROK2, PRPF38B, PRR11, PRR15L, PRUNE2, PTCD1, PTCD3, PTGR3, PTP4A1, PTPN12, PTRH2, PUM2, PUM3, PURB, PUS1, PUS3, PWWP2A, PWWP2B, QRICH1, QTRT2, RAB11FIP5, RAB5IF, RAB9A, RABIF, RAE1, RANBP6, RASL11B, RASSF7, RBBP6, RBM12, RBM12B, RBM24, RBM38, RBM4B, RBM7, RBMXL1, RBPJ, RCL1, RDH14, REEP5, REV1, REV3L, RFK, RFXAP, RGCC, RGMB, RGPD5, RGS16, RGS2, RIF1, RIOK2, RIOX1, RIPK2, RIPK4, RIPPLY2, RLIM, RMI1, RND3, RNF103, RNF113A, RNF122, RNF138, RNF139, RNF145, RNF149, RNF183, RNF4, RNF43, RNF6, RP9, RPA4, RPL22L1, RPP14, RPP25, RPS6KA5, RPS6KB1, RPUSD4, RRP1B, RRP8, RRS1, RSRC2, RSRP1, RTL6, RTN4R, RUNDC1, RWDD2A, SACS, SALL2, SAP130, SAV1, SCAF8, SDF2L1, SDR42E1, SEC22A, SEC24B, SEC31A, SELENOH, SELENOS, SEMA4C, SENP1, SENP3, SENP6, SERTAD2, SETD1B, SETD4, SGK1, SHE, SHOX2, SHROOM3, SIAH1, SIRT1, SKA3, SLC10A3, SLC11A2, SLC15A4, SLC19A2, SLC25A12, SLC25A25, SLC25A28, SLC25A32, SLC25A36, SLC25A40, SLC2A1, SLC30A1, SLC30A7, SLC35G1, SLC35G2, SLC37A3, SLC38A2, SLC39A14, SLC3A2, SLC4A7, SLC5A12, SLC61A1, SLC6A13, SLC6A8, SLC71A1, SLITRK4, SMAD1, SMG8, SMIM12, SMNDC1, SNAI2, SNAPC1, SNAPC4, SOCS2, SOCS5, SON, SOX2, SOX4, SP3, SPNS2, SPRTN, SQLE, SRA1, SRF, SRGAP1, SRSF1, SRSF3, SRSF8, ST3GAL1, STC2, STK17A, STK17B, STX6, SUB1, SUCO, SURF6, SUZ12, SWSAP1, TADA1, TAF1A, TAF4, TAF5L, TBCC, TBK1, TBP, TBPL1, TCF15, TDG, TEF, TEFM, TENT4A, TENT5A, TEX30, TFAP2B, TFB2M, TGDS, THAP1, THAP12, THAP3, THAP6, THUMPD1, THUMPD2, TICAM1, TICRR, TIFA, TIGAR, TIGD1, TIGD2, TIGD3, TIGD5, TIGD7, TIMM10B, TIMM29, TLCD3A, TM2D2, TM2D3, TMED5, TMEM11, TMEM121, TMEM121B, TMEM138, TMEM161B, TMEM165, TMEM167B, TMEM168, TMEM170A, TMEM177, TMEM184C, TMEM185B, TMEM186, TMEM263, TMEM39A, TMEM51, TMEM60, TMEM70, TMEM74, TNFRSF12A, TOB2, TOE1, TOPORS, TP53RK, TRAF6, TRAM1L1, TRAPPC2B, TRIAP1, TRIB1, TRIM11, TRIM13, TRIM32, TRIM33, TRIM36, TRIM62, TRMT10C, TRMT11, TRMT13, TSEN2, TSEN54, TUFT1, TUSC1, TUSC2, TWIST1, TWNK, TYW2, U2AF1, UBOX5, UHRF2, UMPS, URB2, USF3, USP1, USP31, USP35, USP42, USP47, USPL1, UTP15, UTP23, UTP25, UTP3, VANGL1, VCF1, VEZF1, VPS13D, VPS18, VPS37B, VPS37C, WAC, WAPL, WASHC4, WDR47, WDR75, WDR89, WDR91, WEE1, WHAMM, WHRN, WIPF2, XBP1, XK, XKR8, XYLT2, YARS2, YEATS4, YOD1, YRDC, YTHDF1, YTHDF2, YY1AP1, ZBED1, ZBED4, ZBED5, ZBTB11, ZBTB14, ZBTB2, ZBTB21, ZBTB24, ZBTB26, ZBTB3, ZBTB34, ZBTB35, ZBTB38, ZBTB45, ZC2HC1A, ZC3H10, ZC3H12C, ZC3HAV1L, ZCCHC10, ZCCHC2, ZCCHC3, ZCCHC8, ZCCHC9, ZDHHC20, ZDHHC23, ZDHHC7, ZEB2, ZFAND5, ZFP36L1, ZFP36L2, ZFP37, ZFP62, ZFP64, ZFP69, ZFP69B, ZFTRAF1, ZIK1, ZKSCAN5, ZMYND19, ZNF10, ZNF100, ZNF107, ZNF112, ZNF117, ZNF12, ZNF133, ZNF134, ZNF138, ZNF14, ZNF141, ZNF146, ZNF155, ZNF165, ZNF17, ZNF180, ZNF182, ZNF184, ZNF189, ZNF195, ZNF212, ZNF214, ZNF217, ZNF222, ZNF223, ZNF227, ZNF232, ZNF234, ZNF235, ZNF239, ZNF24, ZNF250, ZNF254, ZNF256, ZNF26, ZNF266, ZNF267, ZNF281, ZNF283, ZNF3, ZNF317, ZNF318, ZNF331, ZNF350, ZNF367, ZNF394, ZNF398, ZNF415, ZNF416, ZNF417, ZNF425, ZNF429, ZNF430, ZNF433, ZNF436, ZNF442, ZNF473, ZNF48, ZNF493, ZNF503, ZNF512B, ZNF526, ZNF529, ZNF540, ZNF543, ZNF544, ZNF555, ZNF559, ZNF561, ZNF562, ZNF565, ZNF567, ZNF57, ZNF571, ZNF583, ZNF586, ZNF589, ZNF594, ZNF595, ZNF606, ZNF613, ZNF614, ZNF622, ZNF625, ZNF628, ZNF639, ZNF646, ZNF649, ZNF655, ZNF66, ZNF671, ZNF680, ZNF684, ZNF689, ZNF697, ZNF7, ZNF70, ZNF700, ZNF706, ZNF708, ZNF709, ZNF71, ZNF710, ZNF711, ZNF714, ZNF721, ZNF738, ZNF74, ZNF746, ZNF750, ZNF764, ZNF77, ZNF773, ZNF777, ZNF823, ZNF830, ZNF84, ZNF92, ZNF93, ZNF99, ZRANB2, ZSCAN20, ZSCAN26, ZSCAN9, ZSWIM3, ZUP1, ZZZ3
